Gene lists read by software from the paper's tables and supplementary files (Rummagene). Names were converted to human gene symbols, whatever the organism studied; row order is not kept.

Genes (12): ALK, CDKN1C, CREBBP, CYP2A6, ERBB4, FLT4, KDR, LRP1B, MAP2K4, PTK2, ROS1, TP53
Column: Table_1.xlsx-Sheet1-Unnamed_4
Caption: The original contributions presented in the study are included in the article/**Supplementary Material**  Click here for additional data file

Paper: PMC9356229
